Paper: PMC2709661 (part 2 of 3)
Source: Rummagene, which extracts columns of genes from supplementary tables. Genes are given as human symbols even where the study used another organism, and not in the table's order.

Column: 1471-2164-10-252-S6.xls-Sheet1-TABLE_S6_Cytokine_chemokine_genes_induced_in_T_cruzi_-infected_cells
Caption: parasitism. In addition to IFNβ, T. cruzi triggers the expression of cytokines such as IL-**6**  Additional file 6Table S6 – Cytokine/chemokine genes upregulated in T. cruzi infected cells. Gene expression changes (2-fold or greater p < 0.01) occurring in each of the studied cell types for cytokine and chemokine genes with respect to their matched controls according to the analysis with Rosetta Resolver Biosoftware 7.0  Click here for file
Genes (22): TNFRSF21, CCL3L3, CCL26, IFNB1, CCL5, TNFSF13B, IL11, IL15, CXCL16, CXCL8, IL6, IL7, CCL2, CCL13, CCL8, CXCL10, CXCL1, CXCL11, TNFSF18, IL12A, IL16, TNFSF10

Column: 1471-2164-10-252-S6.xls-Sheet1-Unnamed_4
Genes (16): CCL5, TNFRSF14, CXCL8, CXCL11, CCL8, TNFRSF10A, CXCL2, CX3CL1, IL16, TNFSF10, IFNB1, TNFSF13B, TNFSF18, CXCL10, IL6, CXCL16

Column: 1471-2164-10-252-S6.xls-Sheet1-Unnamed_8
Genes (7): IL11, IL15, TNFSF10, IFNB1, CCL5, TNFSF13B, IL6

Column: 1471-2164-10-252-S7.xls-Sheet1-TABLE_S7_Cytokine_-independent_genes_modulated_by_T_cruzi_infection_of_HFF
Caption: in parasite-infected cells (Figure 2B, Bottom) as displayed (Figure 2B, Bottom-Top; (see Additional files **7**)  Additional file 7Table S7 – 'Cytokine'-independent genes modulated by T. cruzi infection of HFF. Gene expression changes occurring in human foreskin fibroblasts 24 hours after infection with T. cruzi, after removal of genes induced by soluble factors through the use of transwells, as described in methods. The data shown corresponds to probes for transcripts showing an intensity increase or reduction of 2-fold or greater (p < 0.01) with respect to their matched controls according to the analysis with Rosetta Resolver Biosoftware 7.0  Click here for file
Genes (1447): CEP85L, UXS1, STIM1, MOCS2, RPUSD3, STK38, SNTB2, PLK1, RUNX1T1, POMZP3, CCDC186, POU5F1, VWA8, CCNG1, ZBTB44, LFNG, CPT2, SLC25A16, GMDS, DIMT1, KRT34, MBNL1, LMCD1, GTSE1, CDKN1B, ZBTB40, PCBD2, CAT, VAMP1, RPS15A, UBE3D, NEK2, ATP8B4, RCAN2, PLOD2, LIN52, FMC1, TAF15, ARHGEF12, PRKACB, POPDC1, BLTP1, RWDD2B, TMEM171, KLHL5, PBK, SPDL1, R3HDM2, CREBL2, AGXT, TMEM63A, USP30, SLC39A8, ADIG, GMPPB, PPIP5K2, CHMP4A, NUDT3, ISOC2, SHPRH, MTF2, CDK19, TP53I3, LAMTOR3, ZSCAN10, NBPF3, PHKB, PANK2, KIF11, LXN, DMXL1, WIPF2, RACGAP1, KCNJ5, KLHL24, PPP2R5D, MAP3K2, SAXO6, GPALPP1, IFT122, TULP3, AKAP13, GLRX5, MTCL1, PKP3, PREP, HS3ST3A1, MT4, PXMP2, FOXRED1, ZSCAN18, TNFAIP3, TEAD2, TRIM2, NFIA, ZFYVE1, PSEN1, COMMD3, OTUB1, EIF4E2, PIP4P2, EIF4EBP2, PRKCA, ISCA2, KRTAP4-7, HSDL2, GSTZ1, TMEM117, ELMOD2, C17orf75, SLC60A1, SLC26A5, TOX2, RNF141, ACAA2, ARHGEF9, TCL1A, FAM20A, RAB29, TMEM140, GEMIN8, HSPA1B, PTRH2, KCTD7, SPSB2, OXNAD1, SBF2, DNAJB9, PGAM1, CFAP68, APPL1, PMM1, PGM5, SPHK1, RICTOR, CDCA3, EHBP1, SYNPO2, FGF2, BAMBI, IFT52, RPL35A, RFFL, PRKAA1, FABP6, CENPK, NUDT16, SNX21, GUCY1B1, OAF, CENPA, APOB, CCDC86, RIT1, INSR, MSH5, NFATC4, B2M, PLAUR, NUBPL, SIRT6, SULF2, THBD, CERS5, PLA2G4C, EXOSC9, MAP2K3, CHST5, COQ9, MMP14, HMMR, CAMK2D, MAD2L2, KCNMA1, ZNF623, PNPLA4, KIF16B, ITGAE, OSGEPL1, MAP9, MSRB3, OSR2, EPHB3, MGAT5, IL17RE, GAP43, STX3, GSTA4, GPNMB, CCDC40, DYNC2LI1, SF3A3, UCKL1, NAV3, C3orf49, THOC5, MKI67, PFKP, SMTNL1, PDGFA, CACNB2, MTNAP1, JADE1, TLK2, DPH6, RHOB, DDHD1, CDC16, MED16, ACTR3B, BUB1B, PNMA1, PIGW, IRAK1BP1, TSC2, ABITRAM, MAX, TSLIG3C, LTA4H, MAP3K7, KDM1A, CEP70, ZCRB1, GOT1, ARHGAP22, TUBE1, CINP, KAT8, NBPF4, ACTL7A, RRAGC, SPATA7, PLAG1, ZNF614, RMP64, SELENOW, MAMLD1, RPL37, CST5, CEP44, ALG14, SMARCD3, GON7, CENPE, TRPC6, MTO1, PSMA3, SIM1, DTWD1, LEPR, ARID5A, SIKE1, DNAJC18, STIMATE, HCFC1R1, KAT6B, CFHR2, SLC30A1, CABYR, ADISSP, SSR1, TAMM41, MTCP1, IL16, CH25H, ZNF710, CFL2, PAAF1, CARHSP1, ASTN2, NLRP1, CRIPT, PKNOX1, ARID2, C8orf74, SLC24A4, NEK8, H2AZ2, DCAKD, ATF5, IL7, SYTL3, SLC35C1, TM6SF1, CD164, SLC35E2B, ADA, ALG6, CABIN1, ZNF581, PDP2, CFAP300, SERGEF, SVBP, CCL5, RPS13, PPIF, MYO3B, APOLD1, INF2, IER5L, ASB1, PIP5K1A, PFKFB4, DSCC1, TAF12, MTHFS, SLC3A1, PGF, DENND4C, MAP2K1, FCF1, H2AC14, ZDHHC12, TEF, PSIP1, DZIP3, GNAQ, MIF4GD, TMEFF2, MTERF4, ATXN3, STAU2, TMEM141, CDKN3, RBM4B, HBS1L, BCAT2, TTLL5, ERI1, YPEL3, ABHD10, AURKC, PTPN11, RWDD4, PIR, AGPAT3, CNNM2, CDK2AP2, CUL7, PARN, ZNF512B, SCAF8, ICE2, MRPS6, MRTFB, KLK4, CBR4, TRPC1, ASB8, RNH1, BIVM, TRIM23, STAP2, ODF2, SMARCA2, G3BP1, SPRY2, S100A7A, TTC3, BMP2K, TMEM39B, RHEBL1, DDHD2, HAPSTR1, POLDIP2, CDC42BPA, STC1, NIFK, PLG, RCOR3, PSRC1, CCNL1, UFL1, HOXA13, R3HCC1, CALM2, P3H2, SPIN2B, ITGB3BP, ZSCAN9, GALNT12, PITPNA, GNB1L, RAD51C, CSRNP1, UBR5, PCBP4, ZNF25, ZFAND1, TSHZ2, CIZ1, ZNF568, CLCC1, NUDT1, XPA, OMA1, IRAG2, AKR1B1, TPI1, SCML1, OTUD1, KIAA0040, GAS2L3, LZTFL1, CLUL1, ANP32A, KSR1, ARHGAP29, OIP5, NR2F2, EHMT1, CD276, MTCL3, THEM4, LUC7L2, CCNDBP1, DPCD, ERBIN, GLTP, TAPBP, RRP12, ZMAT5, AK5, DUS2, PLXNC1, SLC9D1, HTATIP2, SLC1A3, ERG28, NME3, TATDN3, SLC71A1, CCL3L3, GPHN, ETFDH, MRPS10, FAHD2A, TMEM14A, PAPPA, C3orf52, SLC16A6, NR4A2, FOXF2, ATF3, PPP2R5A, TTC12, MSRB1, CBY1, C6orf62, RSBN1L, LRRC37A, SPAG16, PIGX, ARL3, PAK1, ZNF652, SACK1D, ARPC1A, GLT8D1, ZFP90, RBBP9, ILRUN, PLAAT2, TGFBR1, PSD3, NR2C2AP, ASMTL, RNF150, TRAPPC2L, PIMREG, LYSMD2, SLC12A4, PAFAH1B1, B4GALT1, MAP6, ZNF436, KATNAL1, MKNK2, JRKL, NCR3, TCF7L2, CACNB3, QKI, CDH11, PTGS2, IER2, TRIO, MMP11, SNAPC5, BTC, GNPDA2, RAB30, GCLC, TFDP2, KIF3A, MYT1, IKZF1, HADH, BHLHE40, GALNT18, HUS1B, PACC1, ITSN1, WARS2, EBF1, KBTBD6, SPATC1L, DGLUCY, SMC4, OSBPL10, SASS6, TMEM17, ZNF19, CIART, PRPF3, ACOX2, CCNB2, UACA, THYN1, FZD2, SSX2IP, MRS2, TROAP, RPL35, EMP2, TRO, NBPF1, TRMT5, DHX37, MIB1, BACC1, CUL3, GRIN2C, RFXAP, ACVR2A, IRAG1, TMEM237, SERTAD1, DNM3, CPT1C, SSTR3, ZNF600, NT5E, DHRS4, MAPK14, GATA6, KIF2C, NR4A3, IFNAR1, TXNRD3, SMCHD1, HIRIP3, TRIP13, PYROXD2, EIPR1, TNFRSF21, PPP1R3C, IRAK2, CDC25C, YBEY, TCEA2, FAR1, TFB1M, GRK2, ESM1, C1QTNF5, NUF2, SGCD, FPGT, FAM219B, GFI1, SEL1L, BUB1, EFHC1, GID8, AKR7A3, NDUFS1, MRC2, POLR1D, GOLM1, EXOSC2, ETAA1, RIPK1, DCTN2, FNBP1L, CCDC92, RNF103, TCEA3, GLRB, FAM194C, PRXL2B, RNF14, TNKS, ARHGEF6, CXCL8, FAM110B, MEST, CYP2R1, CDKN1C, FAXC, CASD1, FZD4, CHST10, RSPO3, EIF3L, NDUFAF7, BMAL2, IMPA2, UBE4B, GRIA1, RHOJ, VSIR, YEATS2, SHPK, SLC26A2, HNRNPDL, CALR, PDE5A, MDFIC, PSPH, CCDC74B, ZBTB7A, STARD10, YRDC, PUS7, NFYB, PIK3R2, IFT80, GPD2, UBE2I, FEM1C, STC2, SH3D19, MYL6B, COL3A1, FECH, GABBR2, ITGA5, DOK1, RPS29, FAM120B, SSH2, COL1A2, PRKAB2, TRAK1, GINS2, SCAMP1, BLZF1, HOOK2, GNB5, ABCC4, CKLF, YPEL2, B4GALT5, PDLIM4, DRAM2, MRPS14, NRCAM, SLC66A3, MMAB, SST, CNOT7, USP4, EPOR, RALGDS, RAB40C, ABTB2, KIF1C, FAM171B, SNAI2, DNAJC1, RPL22, GNG2, RASA3, ATPAF1, SNX13, FAM86B1, TCF3, TMCC1, BAD, FAM8A1, SOS2, USP46, CNN1, SMCO4, PPP3CA, VTI1B, IFT38, COX11, TRAPPC2, EZH1, FKTN, SPIN3, ZER1, FZD5, PABPC1L, RAD50, NDRG4, GLIS1, EPHA2, CEP57, NDUFA5, EMX2, CENPU, TMEM107, EHD3, MYO5A, GPR137B, ENC1, SSPN, FBLIM1, SMC6, SPAG9, NECAB3, ZFR, DENND10, SNRPG, SLC25A30, SHC1, KLHL7, SH3BP5, BMERB1, CIT, POLR1H, NREP, SLC2A13, CKAP2L, UFSP2, CNDP2, ROGDI, LYPLAL1, UTS2, ENY2, MFAP5, PIGB, ABHD2, PKP4, CAB39L, RBMX, ZMYM6, SAT1, FAXDC2, PLET1, WNT6, LDLRAD3, NFKBIA, TTC39C, ICAM3, ANLN, PTPN21, LRRN3, TBL1X, DEFB125, SETMAR, IQGAP3, RAB3B, ANGPTL2, RPL10A, TLNRD1, MAP3K4, APH1A, CCNG2, ALDH6A1, BICRAL, PTPN4, C1orf21, SRSF11, CYS1, NXPE3, AGGF1, RAB33B, NUDT5, CDK15, RHOBTB1, DUSP5, ATN1, CASP6, SH3YL1, SRSF8, ZNF688, NCAPD3, MTERF2, EEF2K, TFB2M, TAF9B, INVS, CLCN3, BAG4, CXCL10, RP2, TMEM47, RNASEH1, MPHOSPH9, FBXW2, ZFYVE21, ITPRIP, CCDC25, TBXA2R, DIDO1, UBR7, HECTD1, P2RY4, ACOX1, DUS4L, ZNF682, MAPKAP1, SMTN, KNSTRN, KIAA1217, BCL2L14, CCDC34, SLC25A12, UPF3A, SLC30A5, LRRC8E, FHL1, TBC1D7, ETFB, DST, HIP1R, SOD2, MAGEH1, CD38, IL11, INTS11, PPCDC, SGO2, METRNL, FAM168A, ALAD, AVPI1, PEX5, UAP1L1, EHBP1L1, NDE1, PLA2R1, PPM1M, GPAM, LAMC1, NSMCE1, KANK2, FRMD4A, PPY, IL7R, HSD17B4, CTSC, ADAP1, CXCL12, NASP, SPACA9, FARSB, GPATCH3, FNBP1, DNASE1, RAD17, DPH5, PBX1, TIAL1, ZNF235, SEPTIN8, CEP68, ALDH3A2, THUMPD3, ZBED3, ERMARD, TBC1D17, VEPH1, CLIP3, PGAP4, SNX8, OPA1, TDP1, MRPS16, ZBTB26, SPSB3, WSB1, IDO1, PARVG, ICAM1, ABL2, DCXR, SACS, C9orf50, KLF12, ADCY3, TIMM44, MPDZ, CALHM5, NFATC2IP, GNB4, IFT74, SPA17, TMC6, ATP23, CEACAM1, KIF23, PCYOX1, CLDN11, SLC7A11, KNL1, SNX11, COG5, LHX9, ARHGAP27, FEZ1, GAMT, PATJ, ZFP62, SIRT5, AKTIP, USP12, MTMR2, FNDC3A, BRSK1, ALKBH6, DTNA, HNMT, FAM89A, STXBP4, KCNS3, STEAP1, EIF4B, CENATAC, HAS2, CORT, TLN2, TBC1D24, POLD4, STN1, NUTF2, CALM3, UQCRB, EML5, GAS1, CASK, ITGA2, HIPK2, SPAG5, CXCL11, CTTN, GUF1, KCTD10, ALKBH7, ICA1, NCAPH, ULK2, VPS4A, NADK, REEP2, CCL13, GDF15, LIX1L, GALNT17, PTGR3, EFCAB11, PLCD3, CXXC5, TMEM42, ZC3HAV1, ARMCX4, FBXL16, ABI2, KIF18A, STX10, HMG20B, AKAP12, DLGAP5, FBXO4, TNNT1, EXOSC7, SNAP23, TANC2, CENPF, NFE2L3, CCL26, TXN2, GPSM2, VPS26B, AFF3, EVI5, GPBP1, PSMA4, PPP4R3B, CHRND, ZBED8L, ASB13, SERTAD4, ACOT13, MGMT, APH1B, KLF4, PCDH18, ARHGAP19, ASPM, ZNF439, EML1, SEMA4F, EIF1AY, NDC80, CDCA8, MTR, CCDC13, ZCCHC14, KIZ, MT2A, MORN4, CIBAR1, NRBP1, COQ3, ITPR3, TTK, MRPL3, PLA2G12A, SMAD6, METTL1, SPC25, GSTCD, ASNS, CDC20, MAFF, ATOSA, ZMAT3, KLHDC2, IL15, SELENOP, DHFR, LEMD1, BCL6, CYTH3, COX15, MTFR1, FAF2, TTC19, SSBP2, TMEM54, HACL1, SLC13A4, RPS6KC1, PAX3, FBXO32, KCTD18, AQP3, DYNC1I2, CEP55, SKA2, IL12A, POC1A, RAB3C, NUSAP1, CCPG1, HNF4A, ATG2B, CR2, CDC50B, ZNF559, RAB4A, ELP2, SLC2A5, PPP2R2A, FGF1, FGFR1, SLC24A1, FOSL1, AURKA, EPHB4, BBS7, C15orf40, RUNX2, ASL, ATP5MG, SCN9A, DCPS, RHOD, SAAL1, DMXL2, CIRBP, SERP2, PACSIN3, PIAS2, STAC, SOCS6, PSTK, ZNF561, LETMD1, RFC3, SHOX, CEBPZ, SEC62, STYXL1, ARL14EP, NAA10, C5orf24, GOLGA1, ING2, GTPBP1, KMT5A, CDK18, COQ10B, TMEM131L, IFNB1, SPATA33, PPOX, PRR11, BLOC1S3, MINDY2, ZNF718, KCMF1, ANKRD50, AFG3L2, TGM2, IFT46, GUCD1, SAP130, MCEE, HOXA10, APCDD1, SIPA1L3, TADA3, BANP, SERF1A, AP4S1, PPP2R5C, ACP6, SMAD7, CCSAP, CCNB1, NPRL2, EXOC3, GLRX, CYP1A2, ANKLE1, LAMA2, EXOSC4, TFAP2A, CDCA2, PGK1, HDGFL3, RMND1, MAP3K15, FMO4, ABAT, PRICKLE1, PDE6D, NCBP2, LZIC, DCN, PLAGL1, ARHGAP28, UBR3, NUDT12, CRYZL1, ANKH, HOMER1, AOPEP, GMPR2, KLHL36, RIF1, BAG1, RCN2, SGSM2, TOP2A, MXD4, DTNB, NCEH1, HNRNPC, KIF20A, MAP3K20, CEP112, SEMA4C, ANKRD35, ZFHX3, CASP2, SPP1, MZF1, RPS6KA2, GREM1, HPSE, TBL1XR1, LMOD1, NRP2, MORN2, YTHDC2, DDAH2, GLMP, KIF15, IMPACT, OGDH, IFT81, CTBP1, ATP9B, ZNF148, DLG1, SLC39A14, TRAK2, BZW2, TSPAN13, SIM2, PLA2G4A, PEX7, MRPL48, ENTREP3, KLF2, KLHL27, LARP1B, SLC38A4, HS3ST3B1, CD55, FN3K, SCRN3, AUH, TTC8, RNF144B, ITIH4, ZNF101, GTF3C3, HDAC8, ICAM2, RECQL5, TMEM80, YES1, BBS9, TFIP11, POLB, TMEM51, SNX1, ARB2A, FAM114A2, FBXL2, NVL, IFT22, MARCHF8, BBX, KLHDC1, MGAT3, XPOT, PHF19, MED13L, FBXO3, CKAP4, ZCCHC24, ALKBH2, CYB5D2, TMEM106C, ZMYND11, C1orf50, IGF1R, ZBTB43, ANKRD39, NMT2, INHBE, PDE4DIP, GCSH, RMDN2, IPO5, SYNJ2BP, CEP63, CLK2, EREG, LIPA, H3-3A, UNK, BAIAP2L1, FGF5, AMZ2, PRXL2C, PCID2, METAP2, ELP4, DTYMK, IFTAP, CFAP410, PELO, ERMP1, ANAPC16, PDK3, FARP1, FAM43A, PSMD11, NDUFA3, PPP6R3, NDRG3, SMARCA4, MRPL30, TMBIM1, NECAB1, PDGFRA, CARD9, ATG5, PEX10, SKIL, FAM217B, RPL31, PIGP, CETN3, CENPW, PRPSAP2, CYP3A5, NAP1L1, ZNRF1, DEPDC1, CDK20, MTA3, SOX4, CLEC2B, FAM234B, SCD5, VGLL3, B3GNT2, PPP1R15A, MGAT4A, DAAM1, GIT2, PDCD6, RRP36, ZFAND2B, HMGB3, RECK, TSHZ1, CAMSAP1, RNPC3, ALKBH3, FRA10AC1, LPGAT1, MEGF6, CFAP100, RARS2, SLC31A2, ING5, PTGIS, TOX, RPS23, USP7, BLOC1S6, DNAJA1, ASIC5, RAB3GAP1, TM2D1, GNPTG, RMDN1, OPN3, HOXA9, TTN, MCL1, MAP1A, KATNA1, G2E3, BTN2A1, SLC16A7, OARD1, GOPC, C1orf53, ZKSCAN1, TNRC6B, MMUT, PELI2, TARS3, SUPT20H, SELENOI, GINS4, PPFIBP2, LANCL2, SPTBN1, ALDH1B1, PTEN, BLMH, RAB27A, NR1H3, USE1, SCPEP1, TFPI2, ZSCAN21, ADAMTS5, ACY1, STX2, TIGD1, PIP4K2B, DDB2, ARRDC4, NBEA, H2AC13, MPHOSPH8, BIRC5, CRLS1, RABGGTA, UBL3, MIS18A, HRH3, POSTN, CES2, HCN1, NUDT11, VWA5A, CELSR1, AMT, PCNT, NCF2, HOXA11, TACC3, IPO11, PIGL, PODXL, DALRD3, RUFY3, SMC3, SH2D1A, RPL15, TSKU, ENOSF1, SESTD1, TNFAIP6, CACNA1I, NT5C3B, TMTC4, DYNC2I2, KMT5B, VAMP4, MYOCD, SLC2A3, WNT2, DMRTC1, SLIT2, NDFIP1, KLHL23, RNF41, TRIOBP, CPM, MAB21L1, SQSTM1, NLRP14, NTRK3, TSNARE1, KRT19, EAPP, PPM1A, GAS2L1, ITGB2, PRRT3, BNC2, ORC5, CUL5, PLGRKT, KIFC1, POLH, PGM3, DET1, SOAT1

Column: 1471-2164-10-252-S4.xls-Sheet1-Unnamed_0
Caption: muscle cells (VSMC), human microvascular endothelial cells (HMVEC) and human foreskin fibroblasts (HFF) at 2**4**  Additional file 4Table S4 – T. cruzi-induced genes common to VSMC, HFF and HMVEC 24 hr. Gene expression changes at 24 hours after infection with T. cruzi that are common to human foreskin fibroblasts, human microvascular endothelial cells and human vascular smooth muscle cells. The data shown corresponds to probes for transcripts that show an intensity increase of 2-fold or greater (p < 0.01) with respect to their matched controls according to the analysis with Rosetta Resolver Biosoftware 7.0  Click here for file
Genes (180): CNP, APOBEC3F, IFI44L, CD55, ZCCHC2, RNF19B, IL17RE, BAG1, CASP4, IRF7, IL15RA, TRIM69, TENT5A, DTX3L, TAP1, IFI16, SLFN5, SMARCA5, TRANK1, SPP1, SAMD9L, KLF4, OAS2, IL6, N4BP1, MYD88, PML, TMEM140, SLC15A3, SHPK, TRIM21, OAS1, IFITM2, TMEM171, LGALS9, STAT1, LIPA, TRIM5, LAP3, OASL, SSH2, TNFSF10, NUDCD1, TAP2, TRIM38, RBCK1, PYHIN1, ELF1, SP100, B3GNT2, SIM2, UBE2L6, TRIM25, MLKL, IFIT2, FMR1, BTN3A1, CMTR1, ADAR, ZC3HAV1, SLC24A4, FBXO6, MX1, UBA7, IFI44, H2AC13, RIN2, CD274, HERC5, MSX1, LYSMD2, FUS, NLRC5, TREX1, TNFSF13B, SRMS, SECTM1, PSMB8, EPSTI1, CASP7, NT5C3A, B4GALT5, APOL3, TLR3, GPATCH11, GBP1, IFIT1, TRIM22, MASTL, ZBTB7A, PLSCR1, TDRD7, ADPRS, PRKD2, RTP4, IFIT5, PARP14, APOL1, PARP10, IFIT3, MCUB, PMAIP1, OAS3, PSMB9, PHACTR4, HLA-C, IFITM1, TMEM62, MOV10, IRF9, SPTLC2, APOBEC3G, STIM1, IFI27, RNF213, CCL5, H2AC14, HERC6, USP18, CCND3, RNF149, RSAD2, TSNARE1, PTGS2, CSRNP1, BTN3A2, COP1, PARP12, HES4, XRN1, BST2, GBP3, LGALS3BP, IRF1, PARP9, DHX58, XAF1, ATF3, GOLM1, ISG20, WARS1, SYTL3, UNC93B1, HLA-F, FNDC3A, TRIM26, IFI6, SP110, HLA-B, IFIH1, SAMHD1, NMI, PLAAT4, PNPT1, ZNFX1, THEMIS2, RIGI, EIF2AK2, ZFYVE26, CFB, PANK2, IFI35, STAT2, PHF11, SLC25A28, BATF2, LY6E, IFNB1, HLA-E, TRIM14, SAMD9, APOL2, MX2, RICTOR, GMPR, OGFR, ISG15, CASP1, PPM1K, APOL6

Column: 1471-2164-10-252-S11.xls-Sheet1-TABLE_S11_Gene_expression_changes_in_T_cruzi-infected_VSMC_48_hr
Caption: were >2000 genes as compared to ~500 observed at 24 hours, see Additional file **11**  Additional file 11Table S11 – Gene expression changes in T. cruzi-infected VSMC 48 hr. Gene expression changes occurring in human vascular smooth muscle cells 48 hours after infection with T. cruzi. Shown are genes with an intensity reduction of 2-fold or greater (p < 0.01) with respect to their matched controls according to the analysis with Rosetta Resolver Biosoftware 7.0  Click here for file
Genes (1608): IFIT1, SOCS1, SLC16A4, SLC9D1, SACS, ICA1, RECQL5, VTI1B, THBD, FOLR3, IRX3, GINS2, CAPN3, GAMT, ANKH, DSTYK, ATP10A, GNS, RIGI, CEP112, SORBS2, ODC1, AKAP12, ARHGEF17, RHOA, KRTAP1-3, SEMA5A, B2M, TSC2, RCAN2, MMP11, VCAN, SLC25A51, IL7R, FAM76B, UBE2D4, SLC4A7, DHCR7, FAM111B, CACNA2D1, PRKRA, TBC1D8, POLR1B, FZD4, KLF4, TRPC6, MEGF9, NCOA2, APOL1, OTUD7A, MOV10, ZNF358, GLS, H3-3A, KIAA0513, TAF10, SLC31A2, PEX10, PTPRS, FNTB, DCAF8, POLD4, UACA, CALM1, RAB11B, CYTH3, IRF5, CLDN1, GDF15, MBNL1, LEPR, DHX37, APBA1, TMEM38B, SMURF2, PLK1, PPIH, RALGAPA2, GRIN2C, NEK6, TMC6, LGALS8, RPS6KA4, ANKRD52, CHST2, ATXN1, KRT34, HUS1B, ATXN3, NKX3-1, DET1, RFLNB, CCNL2, PIK3AP1, SIX1, KLHL9, MICAL1, ADCY5, SPATA4, DNAJC1, B3GNT2, CHMP5, LRRC37A, RPL35, ORM1, RAB8B, SERPINB1, AQP1, RPS20, MLXIP, TGFB2, VDR, ADCK2, DACH2, KIF13A, KCNMA1, CALD1, BNIP3L, ELOVL5, RNGTT, TBC1D1, AK5, NFIC, UBE4B, HYCC1, TPM4, TNS1, TRIB2, PPP1R3D, NCKIPSD, NDUFA5, FOXP1, IFIH1, SLC2A11, IL15RA, MAPKBP1, CAMK1, NPC1, CTNNBL1, DIP2C, HIPK2, AFF3, COL6A1, B4GALT5, RFK, DNASE1, EYA1, CERT1, RBKS, NEU4, TSKU, GPRC5A, RCC1L, FUT6, DPYSL3, SSX2IP, TRAF4, SMARCD3, IGSF22, BLTP1, SLC13A2, ARID5B, TNFSF13B, KLK4, PSME2, ERAP2, SKI, RAB22A, FLNC, AHNAK, RICTOR, RBM10, CXCL8, NT5E, DNAH6, CXCL12, NUDCD1, PTGFR, TMTC3, CYTH1, HLA-A, EVA1C, HLA-F, CLRN1, GJC1, STOML3, FITM2, WARS1, ZSCAN1, MYO5A, MAP3K7CL, GTF3C5, RELN, ELF1, PLPPR4, ENTPD5, SP110, C2CD2, DOT1L, BATF2, GALNT3, PAAF1, TSNARE1, BIRC3, DENND2B, CBX5, SPATA13, AGAP1, PDCD2, H2AC13, HLA-DOB, LY6E, EVI5, CHRND, SLC2A4RG, AVPI1, ZCCHC14, VKORC1L1, NOL3, GRSF1, PANK3, DNAH9, PIP4K2C, CYP3A5, PARP4, GNPTG, TAX1BP1, C21orf91, AK1, WNT3, MTF2, PRKCA, LZTS1, DDHD1, STAM2, RAB40C, KIF1C, TIMM23, CDKL1, CD24, NMNAT2, HECTD1, GABARAPL1, MTR, LANCL2, SNTB1, KCNJ4, CMTM4, HSD17B6, MTERF3, PRR7, ZMIZ1, C9orf85, CLASP2, CFH, RRAGC, HNF4A, TAF9B, PSMB8, TCF7L2, MS4A7, KMT2A, CD47, HSPB6, CDK6, STX2, SFXN1, OAS1, DNAJC3, DYNC2I2, BMPER, ACOX1, APC, SLC16A9, BRCA2, SLC7A5, PTGER4, DEFB103A, DIMT1, ONECUT2, CCDC102B, RUBCN, PTHLH, AKAP1, ASB1, NUS1, GBP4, ATP2A2, ZNF718, TTC7B, GNG12, TNFRSF11B, DSEL, GZMM, SLC27A1, C12orf56, LYSMD2, DMPK, STIMATE, THOC5, LIN52, ZC3H13, MX1, KCNS2, IFT27, S100A7A, SIX2, KCNJ5, TEK, NGF, ZBTB33, MYO7A, CDC42BPA, GPATCH3, ODF2, STC2, APOBEC3F, CFLAR, SERP2, KATNAL1, USP9Y, HIC1, ZNF222, ENPP2, STXBP4, KLHL27, NEXN, SGCA, DTX3, ARL5B, TRAF3, STK32B, RAVER1, IFI27, GDF5, VPS26B, LPP, SMC1A, MRPL11, DNAJA1, COL5A3, MAP3K5, EFS, MAP9, LRIG1, TOM1L2, SH3BP5, AKR7A3, RBM8A, ACAD11, WASHC2C, HOOK3, ST3GAL2, ADGRL4, ELMO2, KDSR, MAPKAP1, PNKP, TMEM86A, BLTP2, IFIT3, USP28, SSPN, CEP63, TRAM2, FRMD5, RNF19B, CACNB2, UGGT1, UBE2G1, GNAQ, GLRX, SLC22A23, KANSL1, SYTL3, SLC25A2, CDK19, PDP1, CERK, AGXT, HBS1L, HSPA1B, NUB1, MAGED4, PCSK7, RAB29, TFE3, ADRB1, ATRX, THEMIS2, TMEM187, ZC3HAV1, SERPING1, RPS6KA2, GMPR, PAG1, PGM3, IDH2, EEF1A2, WNK2, OASL, ARMCX4, IFI35, FAF1, GSTZ1, HMGXB4, SIDT2, RPS6KA6, MX2, MOCS2, CTSC, GOLT1A, NFIX, DAAM2, ANGPTL4, KLHL11, FAM168A, PARP12, CYP46A1, MSX1, ARHGAP35, PCYOX1, MASTL, PRKAR2A, PMF1, XAF1, CMTM8, SETD7, SLC7A11, USP53, PDCD4, ARHGAP29, SRD5A1, CEACAM19, LAMC1, IL12A, CD59, PLEKHA4, SLC24A4, NDUFS1, GIMAP2, REPS1, ARHGAP28, THSD4, PRMT2, DOCK5, FZD2, EGR1, PLEKHG2, KLHL5, HACL1, RAB43, GTSE1, EIF4B, JAK1, SLC2A12, ERMP1, KIF1B, AFG3L2, NR1H3, FAP, DLGAP1, PTGIR, CCDC92, DTNA, IFI44, RSAD2, ZMAT3, MFHAS1, PCDH9, SLC18A2, SAMHD1, ISG15, YY1, FBN1, KRT18, RAPGEF2, ZKSCAN1, GBP1, FGD4, BCL2L11, COQ8A, EHD3, CXCL11, MOCOS, TRD, GALNT18, FAM234B, KRTCAP3, FAM219B, NT5C3A, RAB31, TPM2, CD274, HERC1, IVNS1ABP, NPAS2, MDK, VCL, PHF19, GUF1, APPL2, PITPNA, SQLE, DTD2, HNRNPA0, OAS3, SFRP1, ATP2B4, OSBPL3, UNK, CNDP2, PDPK1, MYO5B, SNRPG, TM9SF3, EZR, ACACA, PPFIA1, IRAG1, COL1A1, MYH10, IFI30, ANKRD28, RAB27B, SEMA6D, USE1, SLC15A3, ZYG11A, PPY, IRAG2, SLC25A53, AGTRAP, KIRREL1, HOMER1, COXFA4L3, TSHB, CCDC85A, RAB3GAP1, PTGS2, PNPT1, MIB1, PARP10, ENTPD4, CTSL, GLIS1, BCR, CDC45, NAV2, EME2, HAPSTR1, NGEF, CAMSAP1, RGS7, STS, SCARF2, CDC16, IGFBP6, SQOR, FAM110B, PLXNB3, DRP2, BICD2, HCRTR2, SLC44A1, VPS4A, IL11RA, CASP4, NPRL3, TFAP2A, AGTR2, HMG20B, SLC7A6, HEMK1, IFNB1, MICAL2, VWA5A, RIF1, MXD4, TCFL5, TAP1, ITPRIP, ZFHX3, FOXS1, PLSCR1, IFFO1, ZFP36L2, PCBP4, PDE7A, LRP6, FMNL1, OSCP1, NCAPD3, GRN, APOL2, GPHN, LDLRAD3, TBC1D5, REEP2, DNPEP, SMAD7, H1-0, ZCCHC24, BBOF1, FMR1, SORT1, CUEDC1, H2AC14, NR4A2, DDX10, C8orf74, TMEM245, MELK, PALMD, WNT6, ARHGDIB, METRNL, STAC, HSPB7, ACTR2, KLHL25, JAG1, TRANK1, CMTR1, BPNT2, SNX11, SYNJ2BP, AFF1, DCP1A, ID4, PTN, TNS3, C3orf52, BTN3A1, PRRT1, ZNF106, SPP1, MTDH, ADPGK, MYD88, ATP11C, OAS2, TMX1, IL11, SUGCT, KRT82, GLI1, RBPJ, SLAMF9, FAM153A, COPS2, ARHGEF12, TDP1, SMAD5, RAB4A, C3orf49, H2AC18, FGF2, APOL3, PNPLA4, CTSS, IMPDH2, MYOCD, C1R, ADAMTS14, PBX1, CCDC190, PDGFRL, PRUNE2, CLDN23, ARB2A, RBM14, RPS23, UBTF, MACROH2A1, FAM194C, SH3YL1, ACTA2, ZACN, PTGFRN, GPATCH11, TIMM21, ANK3, ANGPTL1, PDLIM3, TRIM22, FBXO6, STAT2, CCL5, CCDC13, FBH1, SMARCA5, SH2D1A, SERPINE1, GASK1B, SLC33A1, CHD4, NR2F1, NCF2, ETV7, ABTB2, AURKC, CTBP1, MLKL, GTPBP1, SLC39A9, STEAP3, RNASEH1, VAMP1, GRIP2, RFX5, CEMIP2, MAP1A, STAB1, CTSK, RARG, ACOT2, SGMS1, TRIM25, GCDH, LGR5, RPL10A, ZNF655, RAB3C, MFAP5, MTMR2, PAX3, SYT11, SMIM11, FBXO16, CDKN2A, NFATC2IP, IFT22, SPEG, STIM1, GAB1, PPP3CB, PXN, KCTD10, ERCC6, ADAMTS5, BCL7C, KLHL8, SEPHS1, PPP2R2D, IDO1, RAB30, DNASE2, USP7, TNFSF10, GAL3ST4, B3GNT7, NLRC5, DMRTC1, POSTN, MAP3K7, CCAR1, EGLN1, CDC42SE2, IRF2, N4BP2L2, CIRBP, DENND4A, ENOSF1, MGAT5, SNX1, FGFR1, YEATS2, B3GALNT1, KMT5A, ACY1, RBCK1, LTBP2, ZCCHC2, KLF17, FAM171A1, SEMA3F, CPT1C, HGF, BTC, TBL1XR1, MAPRE3, HSPA12A, TRAF7, AKR1C1, EBF1, SAMD9L, ADAM12, KANK2, OPN3, FHOD1, ITGA2, CNTNAP3B, APAF1, YES1, PHYHIP, ARPC1A, PHACTR4, HRH3, MAPK12, NAV1, DDAH1, UFSP2, DNAJC4, ARG1, MTCP1, ALPK2, PDE4D, TPM1, FAM111A, CDKN2C, RNF213, CASP7, ZMYND11, DIO2, SRC, KMT5B, TSPO2, PDLIM5, NDFIP1, CD68, BTN3A2, LPCAT4, PML, AGTR1, ZNF664, SMCO4, CCT6B, DLX1, RAB40B, CHMP1B, TRAK1, ARAP2, CASP8, EPHB3, LY96, NFKBIA, SCUBE3, GPX4, SCPEP1, FANCA, APOBEC3G, POU5F1, MEOX2, MACO1, IL17RE, HCN1, TNFSF15, UFL1, PDLIM7, CNP, EVL, WBP1, NSMCE1, APOL6, CFB, PPM1K, ADAR, COL12A1, HERC6, ARRDC4, INKA2, MTSS1, CLOCK, TTC3, TMEM116, FKBP1B, TAP2, ADGRE1, SHPK, DESI2, PALLD, NREP, SFXN3, NCOA3, C1GALT1C1, OSBPL8, NUDT3, AHRR, HADH, LGALS9, MTCL2, GSDMD, RFX2, OSR1, TXN2, RNF141, SNAP29, NCOR1, BLZF1, CD99L2, PRRC2B, SMARCA4, PIEZO2, USF2, IFI16, RNH1, LEMD1, FNDC4, SLC6A6, KIF3A, PTPN11, PHKB, TENT5A, CLEC3B, HEATR1, ALDH1L2, PHTF2, LRP1, UBAC1, FHIP2B, QTRT2, AKT3, CALM2, TPCN1, RABL6, DAPK3, SFRP4, PFKFB3, IL16, MAP6, GPSM2, TRPM6, PKP4, MAN1A2, GLA, KCTD20, CYTIP, MCOLN1, ANAPC2, PAMR1, RTP4, WDR81, ADH1B, CREM, ADAMTS2, SPATC1L, ROR1, VAPB, VARS2, CTSV, ABRACL, SCARB2, DOP1A, ASMTL, ADGRL2, COL18A1, CXXC5, CAT, CTRB1, IGFBP7, IFIT2, GLUL, C1S, OSR2, SYTL2, BLOC1S3, C1orf198, AQP3, C3orf38, GPATCH2L, SPTLC2, CRLF1, CCND3, SYNGR1, MRTFB, TRADD, KLHL36, PANK2, TRIM40, SPACA9, SSR1, FAM43A, CTTN, SVIL, TICAM2, SLC35B4, H2AZ2, TNFRSF10D, INTS1, C10orf88, EHD4, NEK8, CCDC50, PPP6R3, ZFP90, ALOX5AP, ASB10, PEG10, TADA3, FOXF1, BCAT2, HELZ, SLC18B1, EFHC1, SRSF11, NEDD1, PCMTD1, SF3A3, R3HCC1, TRRAP, SMTN, ZNFX1, GSK3B, ZNF600, SHB, PSMB10, CCNY, CLN8, PPP1R3C, HTR2B, KDM2A, SLC25A30, GCH1, ELMOD2, TRIM21, VAMP5, KDM6A, SMAD2, TMEM204, HEXD, BATF3, CEP250, BTN3A3, TMEM35A, PTPN21, CCK, ABHD2, DEPTOR, GTF2IRD2, DST, ZBTB7A, RAB23, VPS37B, ADGRG1, LBP, AKR1C2, PDE5A, PDCD1LG2, ZBTB45, FOLR1, SERTAD4, ACO1, TBCD, UBE3D, LCP1, TRG, TLNRD1, MTG2, HES4, EGFR, KAT8, F3, ERC1, NUDT16, JADE2, RSPO3, MAFF, CD55, RAB3B, MICB, TRIM14, MFSD12, PCGF5, N4BP1, SEMA3A, GDF11, METTL1, TAFA5, CCL14, CHERP, MYO9B, PCDH11Y, BEND7, PAPPA, DPP9, EPHA4, TOX, NEB, MMP16, PI4K2B, CLIP3, SEL1L, FBXW2, MAP1LC3A, ADAMTS15, HMGB3, MOB1A, COL8A1, ST3GAL5, SRSF6, MGAT5B, GSTA4, ZNF423, GBP3, ERCC2, IFITM3, IFITM2, NPM1, PCDHGA3, PAK2, PAGR1, DDX6, SALL3, SCRG1, RASD2, NPR3, ABCD3, DTX3L, TPD52L1, HDLBP, PXMP4, RXRB, SMAD3, PANX1, LAMP1, TFB2M, PREPL, DHX58, UBE2L6, RAB9A, SUSD5, TDRD7, MAP2K4, JRK, IFITM1, CACNA1I, SLFN12, TMEFF2, DBR1, MYL5, MGAT3, GTPBP2, MUC6, EFHD1, NT5DC2, PLA2G12A, LRP5, DDR1, OGFR, SPTBN1, RECQL4, TINF2, PDGFA, PRKD2, LMOD1, UBE2I, C19orf33, RDX, ACBD5, SGSM2, AGO1, NOTCH3, CXCL10, ORAI2, PIGL, THEM4, TULP4, NXPE3, EMP1, TRIM5, ANXA2, ZNF552, ZFP62, DECR1, MMAB, IGF1R, IL15, SESN3, CSNK1G2, INSIG1, PRADC1, XPOT, DNAJB6, G3BP1, TMEM143, CARD14, ADPRS, NUDT11, SURF1, CFHR1, BTBD7, ISG20, INF2, SMAD1, SLC38A5, NMI, STK24, ZFYVE26, EPSTI1, MAN2C1, CASP10, TRIM23, LZTR1, B9D1, LZIC, OLFML1, EIF2AK2, HSPA5, KRTAP1-5, SSH2, SH3BP4, AMOTL1, ZMYM6, SH2D3A, PHF1, TULP3, GPR156, CFHR2, BLOC1S6, CAV2, ARHGAP21, NAPA, TRIM38, PRR11, ZNF101, CH25H, MT1M, RASGRP3, NIPAL2, HK2, MTMR3, SOCS4, MYO1B, IRF9, SHMT1, BACC1, PWP2, RRP12, IRS2, FN3K, ARNT, BAK1, FRMD4A, IFI44L, PSD3, GEMIN8, AMDHD1, PTAR1, SYNGR2, RHOB, SIGIRR, POLH, ZBTB32, HIP1R, MAP3K20, ALKBH7, GRM3, HLA-G, CPSF1, CYP1B1, EYA2, FBLIM1, HLA-C, ICMT, HERC5, CNN1, PLAAT4, SOAT1, IQGAP3, POU4F1, CEMIP, MXRA7, RNF149, UBE2R2, KRTAP4-7, IL6, CLCC1, BCL2L13, UBA7, SGIP1, LPCAT2, PDGFRA, FMN2, ITPR3, GORASP2, RDH5, C9orf50, CDH11, DERL1, DLGAP4, FZD8, DIAPH3, PNPLA2, NF2, FAM86B1, RNFT2, AGO2, SLFN5, INIP, NFIB, ZNF678, USP18, SECTM1, CFTR, ACRV1, SIX5, DDR2, BRIP1, MARK1, DHFR, RBM24, IRF1, AP4M1, DIXDC1, TBL1X, ZNF280D, ESD, AP1M1, YPEL2, OAF, COP1, SLC26A2, DDB2, TAF12, C1QTNF5, C6orf89, SIM2, GPBP1, CNN2, PARP14, TTLL5, LIMD1, FARP1, WHRN, UTS2B, PHF11, EIF4EBP2, MRPL2, SSH1, NLRP1, NOC3L, NFIA, FGF1, LPGAT1, ESM1, GHR, NINJ1, DPP4, SLC25A28, TMEM171, GRK6, GREM2, TAOK2, TLR3, PMAIP1, ATF3, TRIO, MAX, SOD2, HHIP, YBEY, DTNB, MSI2, NAMPT, UNC93B1, EBF2, PUS7, GOLM1, TNFAIP3, SLC71A1, BBS9, CASP2, HLA-E, MAPK1, LDLR, AGRN, SMCHD1, DGKI, BAIAP2L1, PPP2R5C, SPRED1, PLET1, CHD6, TMEM107, MBNL2, ENAH, CD58, PHLDA1, BIVM, TMEM140, TREX1, B4GALT4, RHEBL1, SUPT16H, SPG7, PHACTR2, EXOC5, HOMER3, SGK1, FN1, KLF12, CAMK2D, IFNAR1, THUMPD3, FNDC3A, PDE1C, PCDH17, XRN1, PTRH2, H6PD, GCA, FBXO28, PCDHGA1, PAEP, TBC1D19, USP32, BTN2A2, MMP19, PSME1, KCNK10, NRP1, CDC14A, RNF25, FBXW5, VGLL3, SLC6A15, SP100, GH1, TRIM26, DICER1, MEGF6, FHL1, CASP1, TMEM109, FOXC2, PPP2R3A, SLC3A1, MOSPD1, LGALS3BP, LAP3, CBLL1, RGS5, CYB5D2, EPHA5, PARP9, ANGPTL2, NUTF2, LDB2, MTCL3, NLRP14, NECTIN2, DEAF1, WIZ, RFTN1, BMERB1, IL1R1, TUSC3, SUSD2, AMELY, KCNE4, CASD1, ENTPD7, TNFSF4, SNTB2, GET1, CXCL16, OPN1SW, GALNT11, FAM171B, STARD10, CHD3, HELQ, NDUFB2, MAPRE2, SAR1B, ZHX3, GALNT10, PLCL1, NALCN, MGARP, SLC39A8, BCL2L14, BMPR1B, PODXL, THBS1, BST2, PSMB9, EXT1, ZNF365, GFI1, GPRASP2, DOCK1, ST6GAL1, REV1, IRF7, PDE4DIP, GNA14, RHOH, PTGER3, RASA3, PHLDB2, HELZ2, NRP2, ANXA10, NAALADL2, GLP1R, AEN, SARNP, LIN7A, TRIM56, CDK20, TNKS, TMEM62, ADAMTSL1, SRSF8, ANKLE1, DCAF11, DYNC1H1, MRPS12, SRPRA, SIRT6, IFI6, PGBD3, NCBP2, OLFM2, DVL3, CKS2, PTPN14, IGFBP4, SLC35E1, WNT5A, OGG1, SNRPN, NCR3, MYT1, CDC42EP1, EHBP1L1, TNS2, ABCA8, ZNF575, EHD2, CUL5, CSNK1E, SYF2, MAZ, EVI5L, HLA-B, DEPP1, CHEK2, ZFAND2B, HCFC1R1, SLC12A4, PRSS12, NUMBL, ECT2, RIN2, ORC6, ZNF224, BACE1, SLC16A7, TNFAIP6, DOK1, CSRNP1, A1CF, RPS6KC1, SAMD9, SPRED2, ERG28, DCLK1, PLCH1, STAT1, TSHZ1, ICAM1, HACD2, MIB2, ITGBL1, USP36, TSLP, RNF114, PLA2G4A, RXFP1, KIF1A, ZNF469, CFAP52, CRKL, NES, CDK15, ALG14, PSEN2, PDCD6, IFIT5, CNIH1, MAP4, KCTD7, SLC2A13, BAG1, CRYL1, SMC4, TSPAN9, GBP2, EXTL3, CKB, KATNIP, CTIF, ROBO2, POMZP3, PCDHGA11, CSNK2A1, ACTR6, CCDC80, SLC25A16, MAD2L1BP, PDE1A, NUMA1, TOB1, WDR13, LMOD2
